Paper: PMC5422577
Source: Rummagene, which extracts columns of genes from supplementary tables. Genes are given as human symbols even where the study used another organism, and not in the table's order.

Column: Table_1.DOCX-0-Gene_name
Caption: GAPDH as the internal control. The primer sequences used were listed in Supplementary Table **S1**  Click here for additional data file
Genes (6): ABCB11, CYP7A1, G6PC1, NR0B2, NR1H4, PCK2
